Paper: PMC12147638
Source: Rummagene, which extracts columns of genes from supplementary tables. Genes are given as human symbols even where the study used another organism, and not in the table's order.

Column: mmc1.docx-0-Gene_ID
Genes (29): ACTB, AMOT, AMOTL1, AMOTL2, AREG, CAT, CCN1, CDH1, CDKN1A, CLDN1, CTNNB1, FGF1, GAPDH, GSR, GSTA1, HMOX1, JAG1, LATS1, MST1, NF2, OCLN, PRDX2, SAV1, SMAD2, SOD1, TEAD1, TGFB1, TJP1, YAP1
